Gene lists read by software from the paper's tables and supplementary files (Rummagene). Names were converted to human gene symbols, whatever the organism studied; row order is not kept.

Genes (50): SSR4 EWSR1 HLA-DPB1 RAB11B VDAC2 RAB5B RBBP7 RTRAF C1QBP LSP1 COTL1 ARG1 PDHB DHPS FARSA EIF4A3 RPL35A RBMX TPM4 DSP IL4I1 CD74 ERH LPXN GMFG HSPB1 RPL11 DNAJB11 ATP5MK SRSF1 S100A7 CSTA TAF15 RBM14 SNRPD1 RBBP4 PCMT1 RUVBL1 RHOG LMNB1 GRB2 KRT33B RUVBL2 DECR1 DDX3X SYNGR2 FKBP1A HNRNPM PRMT1 PRORP
Column: 11481_2018_9781_MOESM2_ESM.docx-0-Gene_Symbol
Caption: cells and other 51 proteins were expressed only in AKAP9− cells (Fig. 4, Tables **S1**)  (DOCX 114 kb)

Genes (48): HLA-DQA2 PSMD8 ACAT2 ANP32A RAB8B PSMA4 RPL36 SEPTIN8 RAB1A RPLP1 PSMB9 XRCC5 GSTO1 FH MT-CO2 ABRACL PSMA1 CCT7 RPL18 PNP FABP5 GBE1 STIP1 RAB1B RPS6 B2M APRT CCT4 SEPTIN7 HSD17B10 SHMT2 PGD RANBP1 STMN1 ANXA4 GFPT1 RAB8A GLUD1 PSMA2 VIM UBE2L3 ECH1 ANXA7 UBA1 WDR1 DSC1 RAB14 GOT2
Column: 11481_2018_9781_MOESM2_ESM.docx-1-Gene_Symbol
Caption: cells and other 51 proteins were expressed only in AKAP9− cells (Fig. 4, Tables **S1**)  (DOCX 114 kb)

Genes (48): PSMA1 SLC25A3 TMED10 FH GOT2 UBA1 RAB8A ECH1 PNP RPL36 RPS6 DSC1 DSP PARP1 RPL18 PSMB1 SEPTIN7 CCT7 PSMB9 GLUD1 GSTO1 ACAT2 UBE2I CS C1QBP ESD STIP1 HSD17B10 ANXA4 PGD FKBP1A ERP29 EHD1 CNDP2 ANXA7 VDAC2 WDR1 SEPTIN11 GBE1 SEPTIN8 APRT TMPO XRCC5 CANX SLIRP RPN1 PSMD8 CCT4
Column: 11481_2018_9781_MOESM2_ESM.docx-5-Gene_Symbol
Caption: cells and other 51 proteins were expressed only in AKAP9− cells (Fig. 4, Tables **S1**)  (DOCX 114 kb)

Genes (48): RPL35A ARG1 RPLP1 SERPINB4 ATP5MK SERPINB3 LSP1 HMGA1 TPT1 HSPB1 NHP2 SNRPD1 RAB8B HLA-DPB1 ABRACL CALML5 RAB14 RPL11 EIF1AX ERH GFPT1 S100A7 HLA-DQB1 B2M FABP5 TMSB4X RAB11B CSTB ISG15 RPS27 TPM4 CSTA HLA-DQA2 MT-CO2 SNRPA H2AX LTF VIM RAB5B UBE2L3 RHOA H2AZ1 PCMT1 KRT33B BTF3 RBBP4 IFITM1 SRSF7
Column: 11481_2018_9781_MOESM2_ESM.docx-6-Gene_Symbol
Caption: cells and other 51 proteins were expressed only in AKAP9− cells (Fig. 4, Tables **S1**)  (DOCX 114 kb)

Paper: PMC5928172
